Paper: PMC8243020 (part 2 of 6)
Source: Rummagene, which extracts columns of genes from supplementary tables. Genes are given as human symbols even where the study used another organism, and not in the table's order.

Column: mmc8.xlsx-Supplementary_Table_7-Unnamed_16
Genes (194): ACAA1 ACP5 ACSF2 ADCY3 ADCY6 AGTR1 AHCY ALDH1A3 ANAPC4 ANP32B APBB1 ARNT ATP1A1 AURKB BAG2 BARD1 BLM BMP3 BRCC3 BUB1 C1QA C1QC CALM2 CAMK1D CAMK2B CCL15 CCL8 CCNG2 CCT7 CD86 CDC20 CDC25B CDC6 CDH12 CDK4 CDT1 CENPI CENPL CENPO CEP152 CEP72 CHAMP1 CHD1L CHEK1 CHMP5 CKS1B COLEC10 CPAP CPSF4 CROT CTSV CYP2C18 CYP2C8 CYP2C9 CYP4F2 DAZAP1 DCTN3 DIAPH1 DNA2 DYNC2I1 EBP EHMT2 EIF4G1 ELOVL3 EML2 EPHX2 ESPL1 FANCC FANCI FBXO5 FCGR3A FEN1 FOXF1 FOXM1 FZD1 GFRA3 GMNN GPR173 GPX1 HASPIN HAT1 HAUS1 HBA2 HEMK2 HK3 HLA-B HLA-DRB5 HPRT1 HSP90AB1 ICAM2 ID1 ID2 IDE IGF2 INCENP INTS7 ITGB3BP KIF14 KIF18B KIF20A KIF22 L1CAM LFNG LILRB2 LIPM MCM2 MCM4 MCM8 MGST3 MKI67 MSH3 MSH6 MT1H MYBL2 NAA50 NASP NCAPH NDC80 NDE1 NLRP1 NSL1 NSMCE4A OIP5 ORC3 PALB2 PCCA PGF PLA2G2F PLA2G4A PLA2G6 PLD6 PLK1 POC1A POLA1 POLD4 POLE2 POMC PRCC PRDX6 PRKDC PRXL2C PTEN PTPN6 RAD21 RAD51 RAD51AP1 RAD54L RAPGEF1 RASSF1 RCC2 RFC3 RPA1 RPA3 RPL14 RPL34 RPL4 RPS19 RPS24 RRS1 RUVBL1 SAV1 SCART1 SEC22B SEH1L SGO2 SLFN13 SMAD3 SPDL1 SPIN4 SQLE STAT1 SULT1A1 SUMO1 TBCCD1 TCP1 TEX15 THEM4 TK1 TK2 TOB2 TRIM31 TRIP13 TUBA1B TUBB TUBB4B TWIST1 UBE2A UGT1A6 UGT1A7 UGT1A8 UNG USP18 VEGFA WDHD1

Column: mmc8.xlsx-Supplementary_Table_7-Unnamed_17
Genes (212): ACAD10 ACOX1 ADCY4 ADCY5 AGTR1 AKR1C2 ALDH1L2 APBB1 ASF1B ASPM ATP13A2 AURKA BARD1 BCR BLM BMP7 BRIP1 C1QA C1QC CAMK1D CARHSP1 CBX3 CCL11 CCL18 CCNA1 CCNB2 CCND1 CCT3 CDC20 CDCA5 CDK4 CDT1 CENPE CENPI CENPQ CENPU CEP152 CEP72 CHAMP1 CHD3 CHEK1 CHMP2A CHMP5 CKS1B CLIC2 CLTA CNN3 CROT CYP26B1 CYP2C18 CYP2C9 CYP4F11 CYP4F2 DBF4 DCTN3 DNA2 DONSON DSC2 DUOX2 DUSP1 DVL3 EDNRB EHMT2 ERCC4 ERCC5 ESCO2 ESPL1 FADS1 FANCC FANCD2 FBXO5 FBXW7 FDXR FEN1 FFAR2 FHL5 FOXM1 GAD2 GBA3 GCNT4 GFI1 GOLGA2 GPX1 GSTM2 HAT1 HAUS1 HAUS2 HAUS5 HBA2 HBE1 HEMK2 HFE HLA-B HLA-C HLA-DPA1 HLA-DRB5 HMGN2 ICAM1 ID1 INCENP ITGB3BP IVL KCNA5 KIF14 KIF18B KIF20A KIF4A KLC2 KLC3 KLK5 KLK7 KPNA2 LILRB2 LIN9 MAPK3 MCIDAS MCM2 MCM4 MCM6 MIS18A MIS18BP1 MLYCD MRE11 MSH3 MSX2 MT1M MYBL2 MYO1C NASP NCAPD3 NCAPG NCBP1 NDC80 NDE1 NEK2 NLRC5 NQO2 NSL1 NSMCE2 NSMCE4A ORC3 OSBPL6 PCBD2 PCDHGB1 PEA15 PHF13 PLA2G6 PLCD3 PLD6 PLPP4 POC1A POLA1 POLD1 POLD4 POLL PRCC PRIM2 PRKACA PSME3 PTN PTTG1 RAB11A RAD51 RANBP1 RASSF1 RCC2 RDH14 RFC1 RFC3 RIPK3 ROR2 RPA3 RPL34 RPS11 RPS4X RPS9 RPSA RRS1 RTBDN RUVBL1 SAMHD1 SEH1L SGO2 SLF1 SLFN11 SMC5 SPDL1 SPIRE1 SPTBN1 SRC STAG2 TEX15 TGFBR1 THOC1 TOP3A TOPBP1 TRAF2 TRIM36 TRIP13 TUBA1B TUBB2A UBE2C UCK1 UGT1A6 UGT1A9 UGT2B28 VEGFA WDR62 XRCC2 ZMIZ1 ZP3 ZW10

Column: mmc8.xlsx-Supplementary_Table_7-Unnamed_18
Genes (214): ABCA6 ACAA1 ACOT11 ADCY6 ADH4 AKAP8 ALDH1B1 ANAPC16 APBB1 ASPM ATAD2 AURKA BARD1 BBS4 BLM BMP7 BRCA2 BRCC3 BRIP1 BUB1B C1R C5 CAMK2B CARM1 CASP8 CCL11 CCL15 CCNF CCNT2 CD300LG CDC20 CDC25B CDC45 CDCA5 CDT1 CENPE CENPF CENPH CENPI CENPL CENPU CEP72 CHD3 CHEK1 CHMP2A COPB1 CYP26B1 CYP2C18 CYP2C9 CYP2J2 CYP4F22 DBF4 DCDC1 DCTN3 DEFB1 DHRS2 DNA2 DOCK1 DONSON DSP DUOX1 DUOXA2 DUSP1 E2F1 E2F6 E2F7 ECHDC2 EED ELOVL3 ERCC4 EXO1 EYA3 F2 FADS2 FAM168A FBXO5 FEN1 FOS FOXF1 FSD1 FZD2 GOLGA2 GSTM2 GSTM3 HAUS1 HAUS2 HAUS5 HAUS6 HAUS8 HBA2 HBB HK1 HLA-B HLA-G HNRNPU HPGD ID1 INCENP IPCEF1 IQSEC3 IRAK2 ITGA2B ITGB3BP IVL KAT6B KCNQ1 KIF14 KIF18B KIF20A KIF20B KNTC1 KPNB1 LIN52 LOC102724197 LYST MAD2L1 MCIDAS MCM6 MCM8 MIS18A MIS18BP1 MKI67 MLH3 MME MRNIP MSH6 MT1X NAT10 NCAPD2 NCAPH2 NDC80 NDE1 NLRC5 NR1H3 NSL1 NUF2 OIP5 ORC3 P4HTM PAF1 PARP9 PCDHB2 PDCD1LG2 PHF13 PIAS3 PLA2G2F PLA2G6 PLD4 PMP2 POC1A POLA1 POLD1 POLD4 POLE PRKACA PRKCD PSMD14 PTEN PTGES2 PTPN1 RAB11A RAC3 RACGAP1 RAD21 RAD51 RAET1E RASSF1 RBM15 RCC2 RECQL4 RFC1 RFC3 RHOT1 RIPK3 RNASEL RPL29 RPS11 RPS14 RPS15 RPS5 RUSC1 SAMHD1 SCPEP1 SEH1L SEMA6A SGO2 SH2B1 SLF1 SLFN11 SMC4 SMC6 SPDL1 SRC SWSAP1 TDRD7 TGFBR1 THOC1 TMEM250 TOPBP1 TRIM36 TUBA1A TUBB4B TUBG1 UBE2C UGT1A1 UGT1A8 UGT1A9 UGT2B28 USP18 WDR62 WDR76 WRNIP1 WTAP ZNF385A

Column: mmc8.xlsx-Supplementary_Table_7-Unnamed_19
Genes (218): ABCA5 ABO ACLY ADAM17 ADCY4 ADH4 AGTR1 AKT3 ALDH1A3 ANAPC16 ANAPC2 AOC2 APBB1 ASPM AURKB AVPR2 BBS4 BLM BRCC3 BRD3 BRIP1 C1QA C1R C5 CCL15 CCL18 CCL25 CCNG2 CCT4 CDC25A CDC26 CDC6 CDCA5 CDH18 CDK5RAP2 CDKN3 CENPE CENPF CENPH CENPI CENPL CENPQ CEP72 CES4A CHAC1 CHD1L CHEK1 CHMP2A CKS2 COMT COPB1 COPG1 CRIPTO CYP24A1 CYP26B1 CYP2C18 CYP2J2 CYP3A5 CYP4F12 CYP4F2 CYP4F8 DBF4 DCTN3 DHCR24 DIAPH1 DKC1 DNA2 DTL DUOX2 DYNC1LI1 E2F7 ECHDC2 EIF4G1 EME1 EML2 EPHX2 ERCC4 FADD FADS1 FANCC FBXO45 FBXO5 FEN1 FOXM1 FSD1 GINS4 GMNN GOLGA2 GSTM3 HAT1 HAUS2 HAUS6 HAUS8 HBB HLA-B HLA-C HP1BP3 HPGDS HSF1 HSP90AB1 HUS1 HUWE1 ICAM1 ID1 IFI6 IGF2BP3 IL4R INCENP ITGB3BP KIF18A KIF18B KIF20A KLC2 KLK5 KPNA2 KRT9 LMNB1 MAP6D1 MCIDAS MCM7 MCM8 MDM2 MGST2 MLH3 MSH6 MT2A MYH15 MYO1B NAA50 NCAPD2 NDC1 NDC80 NDE1 NEK2 NONO NOTCH1 NRCAM NSL1 NSMCE2 NUDCD3 ORC3 ORC6 P4HTM PAF1 PGM2L1 PHF13 PLA2G10 PLA2G4A PLA2G6 PLD6 PLK4 POC1A POLA1 POLD1 POLD3 POLDIP2 POLE POLE2 POLL PPP2R5D PRKACA PRKCD PSMA2 PSME3 PTK2B PTPN6 RAB11A RB1 RBL1 RBM14 RCC2 RFC1 RFC3 RIF1 RMI1 RPA3 RPL14 RPL22L1 RPL28 RPS15 RPS19 RPS23 RTN4R RUSC1 RUVBL1 SAMHD1 SAR1B SET SF3A3 SGO1 SGO2 SLF1 SLFN11 SLFN13 SMAD3 SNX33 SPAG5 SPDL1 SPICE1 SPOUT1 SRC SULT1A2 TBCK TEX15 TH THOC1 TIPIN TOP3A TTYH1 TUBB TUBB3 UGT1A7 UGT1A8 UHRF1 ULBP1 VEPH1 WDHD1 ZMPSTE24

Column: mmc8.xlsx-Supplementary_Table_7-Unnamed_20
Genes (203): ACAA1 ADH4 AKR1C2 ALDH8A1 ANAPC4 APBB1 ARHGEF12 ASCC2 ATP6V0A2 AURKB BBS4 BCR BIRC5 BLM BMP7 BRCA1 BRCA2 BRIP1 C1R CAMK2B CBR1 CCL18 CCL25 CCL5 CCNA1 CCNA2 CCNB1 CCNB2 CCNE1 CCNT2 CD80 CDC45 CDCA5 CDK2 CDK5RAP2 CENPE CENPF CENPI CENPN CENPQ CEP152 CES4A CHD3 CHEK1 CHEK2 CHMP1B CHMP5 CLSPN CLTA CSTF2 CYP26B1 CYP2C18 CYP2J2 CYP4F12 CYP4F3 CYP4F8 DAGLB DCTN3 DKC1 DNA2 DTL DYNC1LI1 DYNC2I2 EDNRB ESPL1 FADS2 FBXO5 FDPS FOXC1 FSD1 GDF5 GMNN HAUS2 HAUS6 HAUS8 HBE1 HFE HLA-B HLA-C HLA-DRB5 HLA-G HP1BP3 HSF1 HSP90AB1 HTN1 IFITM1 IGF2BP2 INCENP INSR INTS7 ITGB3BP ITPR3 IVL KAT6B KIF20A KIF22 KIF4A KIFAP3 KLC2 KLC3 KNL1 KNTC1 KPNA2 KRTAP5-9 LAMA1 LIMK1 MAD1L1 MAP6 MAPK3 MCIDAS MCM4 MCM7 MCM8 MCOLN2 MDM4 MIS18BP1 MKI67 MMUT MRE11 NCAPH2 NDC80 NDE1 NEK6 NOC2L NR2F2 NSL1 NSMCE2 NUDT12 OIP5 ORC3 OSR1 PCNT PDS5B PGM1 PLA2G4A PLD4 PLK1 POLA1 POLD1 POLD3 POLE POLE2 POLL POMC PPP1CB PRIM2 PSMA7 PSMD14 PTPN6 RAD51 RANBP1 RBBP7 RCC2 RDH13 RFC3 RFWD3 RGS5 RIC8A RIGI RMI1 RPL14 RPL18 RPS19 RPS8 RPSA RUVBL1 SDC1 SDS SEH1L SESN1 SLC30A3 SLIT3 SMC5 SPAG5 SPDL1 SPICE1 SPIRE1 STMN1 SULT1A1 SULT1A2 SULT1C2 SUPT6H SUV39H1 SYT2 TACC3 TFF1 TH TPX2 TUBA1B TUBAL3 TUBB TWIST1 UGT1A1 UGT1A6 UGT1A7 USP1 WASF1 WDR73 WRNIP1 XPC XRCC2 YKT6 ZMIZ1

Column: mmc8.xlsx-Supplementary_Table_7-Unnamed_21
Genes (210): ACAA1 ACOT8 ACOX1 ADCY4 ALDH1B1 ANAPC2 ANXA5 AOC2 AP2B1 ARHGEF26 ARNT ASPM ATAD5 ATG7 ATOH8 ATP2C1 ATP6V1C2 BBS4 BCAS2 BRCA1 BRCA2 BRCC3 BRIP1 BTG2 BTRC C5 CCL25 CCNA1 CCNB2 CCNE1 CCNE2 CCT2 CD86 CDC25B CDC26 CDK2 CDK4 CDK5RAP2 CDKN2A CDT1 CENPA CENPE CENPF CENPI CENPK CENPQ CENPU CEP152 CEP19 CHD3 CHEK1 CHMP1B CHMP4A CHORDC1 CKAP5 CLCN2 CNN3 COLEC11 COPG1 CTSE CXCL11 CYP24A1 CYP26B1 CYP2C18 CYP3A5 CYP4F2 CYP4F3 CYP4F8 D2HGDH DBF4 DCTN3 DHRS2 DKC1 DOCK1 DYNC1LI1 E2F1 E2F3 EED EFTUD2 EIF4G1 EME2 ERCC4 FCGR1A FEN1 FLT1 GAP43 GFRA3 GGCT GMNN GOLGA1 GPER1 GSTK1 HAUS2 HAUS6 HAUS8 HBE1 HIRA HLA-B HLA-G HMGB2 INCENP IVL KAT6B KIF18A KIF18B KIF20A KIF22 KIF4A KRT14 LILRB3 MAD1L1 MAOA MCM6 MCM7 MCM8 MDC1 MGST3 MIS18BP1 MKI67 MND1 MNS1 MRE11 MSX2 MX1 NCAPD2 NDC80 NDE1 NEK2 NIPBL NOD2 NOTCH1 NR1H3 NR2F2 NSL1 NSMCE2 NSMCE4A OIP5 ORC3 OSGIN2 PCNT PCSK9 PDIA3 PLK1 PLK4 POLA1 POLA2 POLD1 POLD2 POLE POLE2 POLH POLR3G PRDX4 PRIM1 PRIM2 PRKACA PTEN PTGES2 PTPN6 RAB11A RAD21 RAD51 RANBP1 RBBP7 RBL1 RBM14 RCC2 RDX RFC1 RFC3 RMI2 RNASEL ROBO2 ROR2 RPL19 RPL29 RPS11 RPS4X RPSA SAMHD1 SECISBP2 SF3B2 SGO2 SHH SLC27A4 SMC4 SNX33 SPDL1 SPIRE1 STAG2 SULT1A1 SULT1A2 TET2 TEX15 TIPIN TONSL TOP3A TOPBP1 TPX2 TRIOBP TUBB TUBG1 TUBG2 TWIST1 UBE2T UGT1A1 UGT1A6 USP1 VAV3 XRCC1

Column: mmc8.xlsx-Supplementary_Table_7-Unnamed_22
Genes (208): ABL1 AKT3 APBB1 ARCN1 ASPM ATP2C1 BCR BMP5 BRCA1 BRCC3 BRIP1 CARM1 CCNA1 CCNE2 CCNI2 CCNQ CD46 CD80 CDC20 CDC45 CDC5L CDC6 CDK1 CDK5RAP2 CDKN2D CENPA CENPE CENPI CENPQ CEP152 CEP290 CFH CHAMP1 CHD3 CHEK1 CHEK2 CHMP1B CHMP2A CHMP4A CKAP5 CLSPN CMA1 CNTRL COMT CPEB4 CUL1 CXCL11 CXCL5 CYFIP2 CYP24A1 CYP2J2 CYP3A5 CYP4B1 CYP4F3 DBF4 DENND1A DHCR24 DNA2 DUOX1 DYNLRB1 E2F1 E2F6 E2F7 ENO1 EPHX2 ERCC4 ESPL1 EXO5 FBH1 FBXW7 FCGR2A FOXC1 FPR2 GBP6 GDF15 GGH GNAI3 GPER1 GPX1 GSR GSTK1 HAUS5 HAUS6 HAUS8 HES1 HMGB2 HNRNPU HPGD HPGDS HSF1 HSP90AB1 ICAM1 IL18R1 IL4R INCENP ITGB3BP KCNH5 KIF13B KIF18B KIF1B KIF20A KIF22 KIF4A KIFC1 KLHL3 KNL1 KRT9 LIG3 LRPPRC MAD1L1 MAPK1 MCM8 MDC1 MGST2 MICB MKI67 MT3 MTBP MYBL2 NASP NCAM2 NDE1 NEK2 NSL1 NUF2 OIP5 ORC1 ORC6 OSBPL3 PAF1 PAQR7 PCBD2 PCID2 PCNT PLA2G10 PLA2G4F PLD6 PLK1 POLA2 POLD2 POLD3 POLE POLE2 POLQ PPP2R5D PPT1 PRCC PRIM2 PRKACA PRSS3 PSMB1 PTGES2 PTPN1 PTPN6 RAB11A RAD21 RAD23B RB1 RBBP7 RBL1 RCC2 RFC1 RFC3 RHOU RMI1 RPL13A RPL28 RPL29 RPS15 RPS3A RPS5 S100A7 SET SGO2 SKP1 SLFN11 SMARCB1 SMC2 SMC4 SNRPA SPIRE1 STMN1 STOX1 SULT1A1 SYCE2 TAF5 TAS1R3 TBCK TET2 TIPIN TOPBP1 TRIM2 TUBA1B TUBB TUBB2A TUBG2 TUBGCP6 UCP1 UGT1A9 ULBP1 USP1 VEGFA XRCC1 XRCC2 YWHAQ ZMPSTE24 ZNF318 ZSCAN4

Column: mmc8.xlsx-Supplementary_Table_7-Unnamed_23
Genes (214): ABL1 ACAA2 ADAR ADH4 ADIPOR2 ANAPC4 ANKRD2 ANXA5 AP2B1 ARNT ATF5 ATP13A2 AURKA AURKB BBS4 BCL2L12 BMP7 BRCA1 BRIP1 CARM1 CBR1 CCNA1 CCNA2 CCNB2 CCNE2 CCT5 CD300E CD34 CD86 CDC20 CDC25A CDC45 CDK4 CDK5RAP2 CDKN3 CENPE CENPF CENPI CENPM CENPP CENPQ CENPU CEP152 CGB7 CHAC2 CHEK1 CHEK2 CHMP4A CLCN3 CLSPN CLTA CNTRL COLEC11 COMT CTSH CTSZ CXCL10 CXCL5 CYP26B1 CYP2J2 CYP3A5 CYP4F11 CYP4F12 DCTN3 DHX9 DLGAP5 DNAJA1 DONSON DST DTL DUSP1 DYNC1LI1 E2F6 EML2 EPCAM ERCC4 ESPL1 EXO1 FDXR FOXC1 FSD1 GATAD2A GMNN GPER1 GSTZ1 HEXIM1 HLA-C HMOX1 HNRNPA2B1 HPRT1 HSPD1 ICAM1 IFI6 INCENP INPP5E INSR IQCB1 IRAK1 IYD KCNQ1 KIF18B KIF1B KIF20A KIF22 KIF2A KIF4A KLC3 KLK5 KLRD1 KNL1 KNTC1 KPNA2 KPNB1 LIG3 LYN MAD2L2 MAMLD1 MAPK3 MCIDAS MCM4 MCM7 MCM8 MGST3 MIS18BP1 MKI67 MMUT MRE11 MRNIP MT2A NDC80 NDE1 NEK2 NSL1 NSMCE2 NSMCE4A NUP93 NUSAP1 OIP5 ORC1 ORC3 PCNT PLA2G4A PLA2G6 PLK1 PLK4 PNPLA7 POLA1 POLD1 POLE POLE2 POLE3 POT1 PRIM2 PRKACA PSMB2 PSME3 PTPN6 RAB11A RACGAP1 RAD51 RB1 RBBP7 RCC2 RDH13 RFC2 RHOU RIGI RMI1 RPA2 RPL10A RPL22L1 RPL28 RPS19 RPSA RRM1 S100A7 SAA1 SET SGO1 SKP1 SLC27A3 SLIT2 SMAD3 SNRPB SPC24 SPDL1 SPIRE1 SRD5A1 STOX1 SULT1A2 SUV39H1 TACC3 TDRD3 TENT4A TEX15 TGFBR3 TMEM250 TOP3A TUBA1C TUBB TUBG1 TUBG2 UBE2E2 UBE2T UGT1A9 UHRF1 USP1 VEGFC WDHD1 XRCC1 XRCC2 YTHDC2 YWHAB ZW10

Column: mmc8.xlsx-Supplementary_Table_7-Unnamed_24
Genes (207): ACAA2 ADAR ADH4 AHCY AKR1C2 ANKRD26 ANP32B AQP1 ARID4A ASPM ATP1A4 ATP9B AURKB B9D2 BBS4 BICD2 BMP7 BRIP1 BRK1 CCL5 CCNA1 CCNA2 CCNQ CD14 CD34 CDC25C CDC45 CDC6 CDCA5 CDH26 CDK2 CDK4 CDK5RAP2 CENPA CENPE CENPI CENPO CENPP CENPQ CENPW CEP152 CFDP1 CGAS CHD3 CHP2 CLCN2 CLU CTLA4 CUBN CYP3A5 CYP4F11 CYP4F22 CYP4F8 DAGLB DCTN3 DGKQ DNA2 DOCK5 DTL DYNC1LI1 ELOVL4 ELOVL5 EML2 EPHX2 ERCC4 ERCC5 FBXO5 FCGR2A FOS FOXC1 FSD1 GINS4 GPX2 GREM1 GSTK1 HASPIN HAUS2 HAUS6 HINFP HLA-C HLA-G HMMR HSPD1 IFITM1 INCENP IP6K2 ITGA10 ITGB3BP KIF20B KIF22 KIF4A KIFC1 KNTC1 LDLRAP1 LHX1 LIG3 MAD1L1 MAD2L1 MANF MAP6 MAPK3 MAPKAPK2 MCIDAS MCM4 MCM6 MCM7 MDM4 MGST2 MKI67 MLH3 MRE11 MSX2 MT-CO1 MZT1 NASP NCAPG2 NDC80 NDE1 NOC2L NPW NQO2 NSL1 NSMCE2 NUF2 ORC1 ORC3 ORC6 PAF1 PCNT PILRA PITPNM3 PLD6 PLK1 PLS3 POLD1 POLE POLE2 POLE3 POLH PPP1CB PRDX1 PRDX4 PRIM1 PRKACA PRPF19 PSMA1 PSMB5 PSMD14 PTEN PTPN6 RAB11A RAB39A RACGAP1 RAD18 RAN RASSF1 RBBP7 RBL1 RBM14 RCC2 RDX RFC1 RFC2 RFC5 RIGI RMI2 RPA2 RPL18 RPL41 RPS19 RPS27L RPS4X RRM2 RUVBL1 SDC1 SELENOW SEMG2 SLFN11 SLIT2 SMC1A SMC4 SMC5 SMCHD1 SNRPB2 SPAG5 SPICE1 SPIRE1 SPTBN1 STAG2 STARD9 TACC3 TAP1 TCF3 TFDP1 TGFBR2 THOC1 TIPIN TOP3A TPX2 TSPO TUBG1 TUBG2 UBE2V1 UGT1A1 VTN YWHAB ZBTB17

Column: mmc8.xlsx-Supplementary_Table_7-Unnamed_25
Genes (209): ABHD14B ABL1 ACOT7 ACOX1 ACSF2 AKR1B10 AKT3 ALDH1A3 ALDH1B1 ARIH1 ASF1B ATP1A4 ATP1B2 AURKB B9D2 BLM BMP7 BRCA1 BRIP1 CARM1 CCNA1 CCND1 CD1C CD47 CDC20 CDC45 CDC6 CDCA5 CDK4 CDK5RAP2 CDKN2A CENPA CENPE CENPF CENPI CENPL CENPP CENPQ CENPW CEP72 CEP76 CETN2 CFDP1 CHEK1 CHEK2 CHMP1B CHMP2A CHORDC1 CKAP5 CLSPN CLU CMA1 CXCL10 CYP26B1 CYP3A5 CYP4B1 CYP4F2 CYP4F22 DAXX DHCR7 DNAH14 DSCC1 DTL DUOX2 DYNLRB1 E2F5 EBP FANCA FBXO5 FCGR1A FIGN FIGNL1 FSD1 GBP1 GPX2 HAT1 HAUS6 HEMK2 HLA-B HLA-DPA1 HLA-G HMGCS1 HMOX1 HNRNPU HSD17B8 HSF1 HUWE1 ICE1 IGF2BP1 INCENP KIF18B KIF20A KIF4A KIFAP3 KIFC1 KNL1 KNTC1 KRT14 LAG3 LIPK LRPPRC LYN MAD1L1 MAMLD1 MCM6 MCM7 MCOLN2 MDC1 MDM4 MGST3 MICB MKI67 MMUT MRE11 MSH6 MX1 MYBL2 NCAPD2 NDC80 NDE1 NGDN NR1H3 NSD2 NSL1 NSMCE2 NUP93 OGG1 P2RX7 PAF1 PALB2 PCNT PI3 PICALM PIWIL4 PLK1 PLK4 POLA1 POLA2 POLD1 POLD2 POLE2 POLE3 POLH PRCC PRIM1 PRKACA PSMA1 PSMB4 PSMB7 PSMC3IP PSME3 PTGES2 PTX3 RAB11A RABEP2 RAD51AP1 RASSF1 RBL1 RBM14 RCC1 RCC2 RFC2 RFC3 RFC5 RGP1 RGS20 RIGI RMI1 RPA2 RPL19 RPS2 RPS4X RPS5 RRM2B RRP1B SCN11A SET SGO1 SMAD5 SMC2 SPICE1 SPIRE1 SUMO3 TACC3 TCIM TCP1 TIPIN TLK2 TMEM201 TNKS2 TOB1 TONSL TOP3A TOPBP1 TUBA1A TUBB2A TUBG1 TUBG2 UBE2C UGT1A1 UGT1A7 UGT2B28 URB2 VAV3 VTN WDR73 WRAP53 YWHAQ ZBTB17

Column: mmc8.xlsx-Supplementary_Table_7-Unnamed_26
Genes (197): ACSBG1 AGTPBP1 AKR1C2 ALDH1A3 ANAPC16 ANP32B APOE ARCN1 ASPM ATP1B2 AURKB BAG6 BMP7 BRCA2 BRIP1 BTRC CAMK2B CARM1 CCNA1 CCNA2 CCNE1 CCNE2 CCNYL1 CD34 CD46 CDC20 CDC25A CDC25B CDC26 CDCA5 CDK5RAP2 CDKN2A CENPA CENPE CENPF CENPI CENPN CENPU CENPW CEP57 CEP72 CEP89 CETN2 CHMP4A CHORDC1 CHRM4 CIT CKS1B CLSPN CNTRL COPA CTDSP1 CTSO CTSZ CYCS CYP4B1 CYP4F12 CYP4F2 DAXX DCTN3 DDX20 DONSON DSCC1 DUOX1 DUSP1 E2F3 E2F7 EME1 EPHX2 ESPL1 FANCA FANCB FCGR1A FEN1 FGFRL1 FSD1 FXYD2 FZD1 GATA2 GEN1 GFI1 GINS1 GINS4 GMNN GSTM2 HAAO HASPIN HAUS6 HAUS8 HLA-C HMGCS2 HNRNPU HPGDS ITGB3BP KIF18A KIF1B KIF22 KIFAP3 KLC3 KNTC1 KRTAP5-10 LAG3 MAPK1 MCL1 MCM10 MDC1 MICB MIS18BP1 MPZL1 MRE11 MRNIP MRPL13 MSH6 MTBP MTRR MYB MZT1 NCAPD3 NDE1 NEK2 NOC2L NOP53 NOTCH1 NQO2 NRCAM NSD2 NSMCE2 NSMCE4A NUF2 NUP62 ORC6 PCID2 PCNT PDLIM4 PLA2G10 PLA2G4A PLK1 POLA1 POLA2 POLD2 POLE2 POLH POMC PPP2R5D PRCC PRDX6 PRIM2 PRKACA PSMB4 PSMB9 PSMD14 PTPN1 RAB11A RAD18 RAD21 RB1 RBM14 RFC2 RFC3 RFC5 RILP RMI1 ROBO2 RPL18 RPS3A RPS5 RRM2B RUSC1 S100A7 SAA1 SAMHD1 SCD5 SMC2 SMC3 SMCHD1 SNRPD1 SOD2 SPAG5 SPDL1 SPIRE1 SPTBN1 STARD3NL SULT1A1 SUPT6H THOC1 THOC5 TIPIN TONSL TOPBP1 TRIM2 TUBB2A UGT1A1 UGT1A8 WDR62 WDR73 WRAP53 ZP3

Column: mmc8.xlsx-Supplementary_Table_7-Unnamed_27
Genes (196): ABL1 ACAD10 ACIN1 ADAR ALCAM ANP32B ATP2A3 AURKB BBS4 BIRC5 BORA BRCA1 BRCA2 C1QC C5AR1 CARM1 CBR1 CBX1 CCNA1 CCNB2 CCNE1 CCNE2 CCNP CCT3 CD1E CD34 CDC20 CDC25B CDC25C CDC26 CDCA8 CDK4 CDK5R1 CDK5RAP2 CDKN1A CEACAM1 CENPH CENPK CENPN CENPQ CENPU CEP72 CEP89 CETN2 CGAS CHAC1 CHAF1B CIT CLDN3 CLU CUL1 CYP4F11 CYP4F12 CYP4F8 DGKQ DHDH DLGAP5 DPF2 DUSP1 E2F6 E2F7 ENDOG ESPL1 FANCG FANCM FBH1 FDXR FIGN FLVCR2 FSD1 FXYD2 GAS2L3 GGT6 GJC1 GNB3 GPX2 GSTM3 HAUS6 HLA-C HSPA8 IDI1 INCENP ITGB3BP KIF13B KIF18B KIF20B KIF22 KIF4A KIFAP3 KIFC1 KLC3 KMT2D KNTC1 KRT33A LGALS8 LIMK2 LIPM MAD1L1 MAD2L1 MAP6 MAPK3 MCM7 MDM4 MIS18BP1 MKI67 MLF1 MRE11 MRNIP MSX2 MT3 MTRR NCAN NDE1 NRCAM NUMBL NUP93 OGG1 ORC1 ORC6 OSBPL6 PAF1 PCNT PDGFD PDS5B PLK1 PLK4 POLA1 POLA2 POLB POLD1 POLE POLE2 POLE3 POLH POLR3G PPP2R5E PPP6C PRIM2 PSMA2 PSMC1 RAB11A RACGAP1 RAD18 RAD21 RBBP7 RBP3 RCC2 RFC3 RFC5 RHEB RIGI RNF20 RNF8 RPA2 RPL10A RPL15 RPL19 RPL22L1 RPL23 SGO1 SLIT2 SMAD3 SMAD5 SMC3 SMC5 SNAI1 SPDL1 SRSF10 STARD9 STOX1 SUB1 SULT1A2 SUZ12 SYCE2 TACC3 TERT TET1 TGFBR1 THOC1 TICRR TLR4 TNFAIP6 TOPBP1 TPX2 TRIM46 TUBG1 TXN UFD1 UGT1A7 UGT2B28 WASF1 WDR62 WRAP53 XRCC1 YWHAQ ZW10

Column: mmc8.xlsx-Supplementary_Table_7-Unnamed_28
Genes (192): ACAA1 ACOX1 ACTL6A ANAPC4 AP1G2 APOE ASPM ATP2A3 ATP5MC2 AURKA AURKB BCR BRCA1 BRCA2 CALR CAMK2B CARM1 CCL5 CCNE2 CCNY CD1C CD83 CDC20 CDC25C CDC45 CDC6 CDK4 CDK5RAP2 CDKN2A CDKN2C CENPA CENPE CENPK CENPN CENPQ CENPU CEP290 CEP57 CEP76 CETN2 CHAF1B CHAMP1 CHMP1B CKAP5 CKS1B CLEC14A CLSPN CLTA CTLA4 CUL4A CXCR2 CYP4F11 CYP4F22 CYP4F3 CYP4F8 CYRIB DGAT1 DHCR24 DHCR7 DHX9 DLGAP5 DNAH1 DNAH14 DONSON DST DUOX2 E2F1 E2F6 ELAVL1 ELOVL3 EME1 EML2 ERCC6L FANCA FCGR2A FIGN GAS1 GINS1 HAT1 HELLS HFE HLA-G HNRNPU HP1BP3 ID2 INCENP IP6K2 KCNA5 KIF18A KIF1B KIF20B KIF22 KLHL22 KPNB1 KRT34 LOC102724197 MAD2L1 MAD2L2 MAPKAPK2 MCM10 MCM7 MCM8 MDM4 MIS18BP1 MRE11 MT2A MTDH NCAPD3 NDE1 NSD2 NSMCE2 NSMCE4A NSMF NUF2 P4HA2 PARP1 PCNT PLK1 POLA1 POLD1 POLD3 POLE2 POLE3 POLR3G POT1 PPP2R5D PRCC PRDX1 PRKACA PROK1 PSMA1 PSMA7 PSMC2 PTGES2 PTPN2 RAB11A RACGAP1 RAD51AP1 RAMP3 RASSF1 RBPMS RDX RFC2 RIPK3 RMI2 RNF168 ROBO2 RPA2 RPL13 RPL18 RPS27L RPS3A RUVBL1 SAMHD1 SESN2 SGO1 SKA1 SLAMF8 SLC48A1 SLC7A5 SMC1A SNRPD3 SOCS1 SPAG5 SPIRE1 SPRTN SPTBN1 STRA8 SULT1A1 TACC3 THOC1 TIPIN TPMT TPX2 TRIM36 TUBB3 UBE2C UBE2V2 UGT1A6 UGT1A8 UHRF2 VCX WDHD1 XPO1 XRCC1 XRCC2 YBX2 YTHDC2 YWHAB YWHAQ ZBTB17 ZMPSTE24

Column: mmc8.xlsx-Supplementary_Table_7-Unnamed_29
Genes (180): ABCB1 ABL1 AKR1C2 ANAPC4 AOC2 AP1S2 ARF4 ATP5MC2 AURKA AURKB BCAS2 BLOC1S2 BRCA1 BRCA2 BUB1 C1R CARM1 CCDC69 CCL5 CCNA2 CCNE2 CDC20 CDC25A CDC25C CDC26 CDC6 CDCA5 CDK4 CDK5RAP2 CDKN2C CENPA CENPE CENPH CENPK CENPM CENPN CENPQ CEP290 CEP57 CEP72 CEP76 CEP78 CHAC2 CHMP4A CKS2 CLDN6 COMT CUL1 CXCL10 CYP4F2 CYP4F3 DDX20 DHRS3 DNMT3A DONSON DST DYNLRB1 E2F6 E2F7 EME1 FANCM FBH1 FDPS FOXM1 GATAD2B GEN1 GFI1 GMFG GPX1 GSTM2 HAT1 HAUS6 HLA-B HLA-G HSD17B2 IFITM3 INCENP ITGB3BP KIAA0319 KIF18A KIF20B KIF22 KIFC1 KIT KLC3 KLRD1 KNTC1 KPNB1 KRT81 LAG3 LIPE MAD1L1 MAD2L2 MAP2K1 MCM7 MDM4 METTL4 MICB MIS18BP1 MRE11 MYO3B NCAPD3 NDC80 NDE1 NDFIP1 NEK2 NSMCE2 NUF2 NUP93 OGG1 OPN1SW ORC1 ORC3 P4HA2 PALB2 PCNT PDS5B PLA2G10 PLA2G4A PLK1 PLOD3 POLA2 POLB POLD1 POLE2 POLE3 POLR3F POSTN PRDX6 PRIM1 PSMA2 PSMB1 PSMB4 PSMC3 PSME3 RAB11A RAN RB1 RCC2 RFC2 RFC5 RHOU RNF8 RPL10A RPL19 RPL41 RPS2 RUSC1 SDHC SERBP1 SESN2 SGPL1 SLC7A8 SMC3 SMC5 SNRPG SPICE1 SPRY2 SPTAN1 TERT TGFBR2 THOC1 TIMELESS TOP2A TOPBP1 TP53 TRIM45 TRIM46 TTK TUBA1C TUBAL3 TXNRD1 UBE2I UGT1A7 UGT1A9 UHRF1 YBX2 ZMIZ2 ZMPSTE24 ZW10

Column: mmc8.xlsx-Supplementary_Table_7-Unnamed_30
Genes (189): AHCY ANAPC4 ANKRD26 ARID4A ATP6V1C1 ATP8B1 AURKA AURKB BAZ1B BBS4 BIRC5 BRCA1 BRCA2 BUB1 CBR1 CCNA1 CCNA2 CD1C CD1E CD8A CDC20 CDC25C CDC6 CDCA5 CDCA8 CDK4 CDK5RAP2 CENPE CENPI CENPK CENPM CENPN CENPO CENPQ CEP76 CFDP1 CHAMP1 CHEK2 CKAP5 CLDN3 CTDSP1 CXCL16 CYP4F2 CYP4F8 DBF4B DCLRE1B DDX20 DEFB1 DEGS2 DHRS3 DHX9 DSCC1 DSN1 ECT2 EHD1 EME1 EXO1 EZH2 FAXDC2 FBH1 FEN1 FSD1 GBP4 GNB3 GPX1 GSTM2 HASPIN HEY2 HIRA HLA-DRB5 HLA-G HSP90AB1 HUWE1 IDE IL18R1 IPO5 IPO9 ITGB3BP JUNB KCNH5 KIF13B KIF18A KIF22 KIF2A KIFAP3 KIFC1 KLHL22 KNL1 KPNB1 KRTAP5-9 LIG3 LILRB4 LONP2 LRWD1 MAOA MAPK3 MCM10 MDC1 MDM2 MIS18BP1 MLH3 MRE11 MSH6 MYH10 NDE1 NECAP2 NEIL3 NEK2 NEK6 NIPBL NRG2 NSD2 NSMCE2 NUF2 NUP93 OGG1 ORC1 ORC3 PCID2 PCLAF PCNT PCSK9 PLA2G4A PLAA PLK1 PLOD3 POLA2 POLD2 POLD3 POLDIP2 POLE POLE3 POLR3C PRIM2 PRKACA PRXL2A PSMA7 PSMB2 PSMC4 PSMD14 PTTG1 RAB11A RALA RAPGEF2 RB1 RDX RFC2 RFC5 RHOU RNASEH2A RPL10 RPL15 RPS2 RPS3A RUVBL1 SALL4 SF3B5 SGO1 SHROOM2 SKA3 SKP2 SLC26A1 SMC5 SMC6 SPDL1 SPTAN1 SRC STAG2 STAT6 STIL STOX1 TACC3 TBC1D8 TFEB TGFBR2 THOC1 TLK2 TOPBP1 TP53 TPX2 TUBA1C TUBB2A UBA7 UFD1 UGT1A1 UGT1A6 VAV3 VTI1A ZW10

Column: mmc8.xlsx-Supplementary_Table_7-Unnamed_31
Genes (180): ABCB1 ACAT2 ADH4 AKR1C2 ALCAM ANAPC16 ANP32E AP2B1 ARNT ASCC2 ATG7 AURKA AURKB BRCA1 BRINP1 BUB1B CAV1 CCDC69 CCNA2 CCND1 CCNE1 CCNE2 CCNF CD8A CDC25A CDC25B CDC45 CDC6 CDCA5 CDK4 CDK5RAP2 CDKN2A CEL CENPA CENPK CENPL CENPN CENPO CENPQ CEP104 CEP170 CEP72 CEP76 CEP78 CHD2 CKAP5 CLEC7A CLU COLEC11 CXCL9 CYP26B1 CYP4F3 DBF4B DHFR DKC1 DLGAP5 DSCC1 DTX3L DUOX1 DUSP1 E2F6 EME1 EME2 EYA3 FANCB FANCM FCRL6 FEN1 GAS1 GBP5 GDF7 HAUS6 HFE HIRA HLA-C HNRNPD HP1BP3 HPGDS IGSF9 INCENP ITPR3 IYD JDP2 KATNAL1 KCNH5 KDELR2 KDM1B KIF18A KIF22 KIF2A KIF4A KIFAP3 KIFC1 KLC3 KNL1 KNTC1 LONP2 LRP2 MAD2L2 MAPK3 MDC1 MRE11 MSH3 MSH6 MTRR MYO1C NCAPD2 NDC1 NDE1 NEK2 NFIB NINL NKX6-1 NSD2 NSMCE2 NUDC NUF2 NUP62 NUSAP1 OSBPL3 OVGP1 PCID2 PCNT PHF5A PLK1 PLK4 POLD3 POLE POPDC1 PPP2R5D PRIM1 PSMA1 PSMA2 PSMB1 PSMB5 PSMD1 PSMD14 PSME3 PTGES2 PURA RAB11A RAD21 RAD51AP1 RBBP7 REEP1 RFC2 RFC5 RNASEH1 ROR2 RPA2 RPL10A RPL13 RPL15 RPL9 RUVBL1 SGO1 SKA2 SLFN11 SMC3 SMCHD1 SPAG5 SUOX SUPT16H SURF4 SUZ12 TAF4B TGFBR1 TIMELESS TIMM17A TOPBP1 TPT1 TTK TUBB2A UBE2E2 UGT1A9 XRCC2 YWHAB ZP3 ZW10 ZWILCH

Column: mmc8.xlsx-Supplementary_Table_7-Unnamed_32
Genes (179): ABHD2 ACAA1 ACLY ALDH1A3 ALDH1B1 ALMS1 ANAPC4 ATP6V0B ATP6V1C1 AURKA AURKB BAG6 BRCA1 BUB1 CAV1 CCL3 CCNG1 CCNG2 CDC20 CDC25A CDC25B CDC25C CDC45 CDC5L CDCA5 CDCA8 CDK2 CDK4 CDK5R1 CDK5R2 CDK5RAP2 CDKN2C CELSR3 CENPA CENPI CENPK CENPL CENPM CENPQ CEP290 CEP55 CEP78 CFAP157 CHAF1B COPA CUBN CXCL10 CXCR2 CYP24A1 CYP4F2 DACH1 DAXX DHFR DHX36 DNMT1 DPF2 DSCC1 DUOXA2 DYNC1LI1 E2F3 EME2 EP300 ERCC6L EYA3 FCGR1A FDXR FEN1 GATA2 GGT6 GINS1 HASPIN HAUS6 HELLS HP1BP3 HPGDS HSD17B2 HSP90B1 IL11 INCENP JDP2 KATNAL1 KCNH5 KDELR3 KDM4B KIF18A KIFAP3 KIFC1 KNL1 KNTC1 KPNB1 KRT9 LYST MAD2L1 MAP2K1 MAPK1 MCM10 MCM4 MDC1 MDM4 MGST2 MICB MND1 MRE11 MT2A MYO19 NCAPH NDE1 NISCH NLGN2 NSMCE2 OPA1 OXCT1 PCID2 PIWIL1 PLA2G10 PLAA PLK1 PLXNB3 POLD2 POLD3 PPP2R5E PRIM1 PRKACA PSMA2 PSMA7 PSMB4 PSMB7 PSMD14 PSMD2 PSRC1 PTTG1 RACGAP1 RCC1 RDX RECQL4 RFC5 RNF8 RPA2 RPL13 RPL13A RPL41 RPS27L RTN4RL1 RUVBL1 SALL1 SDC1 SMARCB1 SMC1A SMC3 SPTBN2 STAG2 STAT6 STOML2 SULT1A2 TBX3 THOC1 TIPIN TLK2 TLR4 TOP2A TOPBP1 TP53INP1 TRIM44 TUBB2A TUBG2 TUBGCP6 UBE2C UBE2E2 UGT1A1 UGT1A9 VAMP7 WRAP53 XRCC1 YEATS2 YWHAH ZC3HC1 ZNF804A ZP3 ZW10

Column: mmc8.xlsx-Supplementary_Table_7-Unnamed_33
Genes (174): ACAA1 AKR1B10 AKR1C2 ALCAM ANAPC16 ASCC2 ASPHD1 ATP6V0B AURKA BIRC5 BMP5 BRCA2 BUB1 BUB1B CARM1 CBR1 CBS CCNA2 CCNB1 CCNE1 CCNF CDC25A CDC25C CDC26 CDC6 CDCA5 CDK2 CDK5RAP2 CDKN1A CDKN2A CDKN2D CENPE CENPI CENPM CENPN CENPO CEP72 CEP78 CFDP1 CHAMP1 CHEK2 CLDN6 CXCL10 CYP26B1 CYP4B1 CYRIB DAXX DBF4B DKC1 DLGAP5 DPF2 E2F3 E2F7 EZH2 FANCM FCGR1A FEN1 FOXN4 GEN1 GFI1 HAUS6 HLA-G HNRNPU IDE IFITM3 IQCB1 KHSRP KIF18A KIF1B KIF20B KIF22 KIFC1 KIT KPNB1 LBR LDLRAP1 MAOA MAPK1 MCM6 MDC1 MDM2 MGST2 MGST3 MKI67 MME MND1 MRE11 MSH6 MYH10 NCR3LG1 NDC1 NDE1 NECTIN1 NIPBL NUP205 ORC3 ORC6 PALB2 PCNT PDLIM4 PDS5B PLA2G10 PLAGL1 POLD2 POLD3 POLH POMC PPP2R2D PPP2R5D PRIM1 PRKACA PRPF4 PRUNE1 PSMB1 PSMB9 PSMD3 PSRC1 RAB11A RAD21 RAD51AP1 RBBP7 RCC2 RHOT2 RNF20 RPA2 RPL10 RPL41 RPLP1 RPS2 RRM2B RUVBL1 SAC3D1 SCD5 SEC61G SEMG2 SMC3 SMC6 SMUG1 SPAG5 SPTBN1 STAG2 STAT1 STIL STOX1 SULT1A1 SUMO1 SUV39H1 SYCE2 TACC3 THAP1 TICRR TNFAIP3 TOP2A TOPBP1 TP53 TPMT TPT1 TRIM44 TRIM8 TTF2 TUBB2A TUBGCP6 UBE2V2 UGT3A2 UHRF2 VAV3 WDR73 XPO1 XRCC1 YPEL5 YWHAB ZMPSTE24 ZW10 ZWILCH

Column: mmc8.xlsx-Supplementary_Table_7-Unnamed_34
Genes (169): ACAD9 ACY1 ADAR ADRB1 ALMS1 ANAPC16 ANAPC2 AP5Z1 ARF4 ARRB2 ATP1A1 AURKA BAZ1B BIRC5 BMP3 BUB1B CAPN3 CDC25B CDC25C CDC26 CDC6 CDCA5 CDK2 CDK4 CDK5RAP2 CENPA CENPF CENPK CENPL CENPM CENPO CENPQ CEP72 CEP78 CHAMP1 CKAP5 CLDN18 COPB1 CUL1 CUL4A CXCL10 CYP4B1 CYP4F11 CYP4F12 DLGAP5 DSG1 DUOX2 DYNC1LI1 DYNLRB1 EME1 ERCC6L EYA3 FADS1 FANCM FCGR1A FSD1 GEN1 GFI1 GNAI3 GSTZ1 GTF2B GTF2H1 GTSE1 HACD2 HMGB2 HMGCS1 HNRNPR HNRNPU ID2 IYD JUNB KCNH5 KIF1B KIF22 KIFAP3 KIFC1 KIT KLHL22 KPNB1 KRTAP1-5 LAP3 LIG3 MAMLD1 MAPK1 MCM7 MDC1 MDM4 MGST3 MLF1 MRNIP MSH6 MSX2 MYO3A NCAPD2 NPDC1 NQO2 NSMCE2 NUDC NUP93 PCLAF PLK1 PLK4 POLA2 POLD2 PPP2R2D PPP2R5D PRIM1 PRIM2 PRPF19 PSMA2 PSMA7 PSMB2 PSMC1 PTPA PURA RAB11A RAD21 RAD51AP1 RBBP7 RCC1 RFC4 RFWD3 RIF1 RNF168 RNF8 RPA2 RPL10 RPL15 RPL9 RPLP0 RUVBL1 SAMHD1 SCLT1 SEC61A1 SEH1L SMC1A SMC3 SMC4 SPIRE1 SPTAN1 SRGAP2 SSTR5 STAT6 SULT1A2 SYCE2 TAP1 TENT4A TERT TET1 TFEB THOC1 TONSL TOPBP1 TRIM36 TUBB2A UBE2E2 UFD1 UGP2 UGT1A1 UGT1A8 UGT2B28 UHRF1 UNG VAMP7 VPS72 YEATS2 ZNF175 ZP3 ZW10

Column: mmc8.xlsx-Supplementary_Table_7-Unnamed_35
Genes (165): AIF1L ALMS1 ANAPC4 ARFIP2 AURKA AURKB BARD1 BIRC5 BLOC1S2 BRCA2 BUB1 C1QC CATSPER1 CCL7 CCNB1 CCNB2 CDC26 CDC45 CDC6 CDCA5 CDK2 CDK4 CDK5R1 CECR2 CELSR3 CENPA CENPL CENPM CENPO CEP290 CEP72 CEP78 CHAF1A CYP4F2 CYP4F22 DEFB1 DHX9 DLGAP5 DNMT3B DPF2 DRD1 DUOX1 DUOX2 DUOXA2 DYNC1LI1 E2F6 E2F7 ECT2 EME1 EME2 EXO1 FADS1 FANCB FXR1 GALNT1 GDF5 GEN1 GGCT GSTK1 GSTZ1 GTSE1 HAUS6 HMGCS2 HNRNPU HSPA8 IRAG2 KCNH5 KDR KIF18A KIF22 KIF24 KLRD1 KRT14 LCAT LIG3 LILRB4 LIMK2 LYPD8 LZTS2 MAD2L2 MAP7D3 MBD4 MDC1 MRE11 MSH6 MYB MYO19 MZT1 NCAPD3 NCAPH2 NGDN NLGN1 NOS3 NUSAP1 PAF1 PCNT PDS5B PIN1 PLK1 PLK4 POLA2 POLD2 POLE2 POLQ PPP2R5E PRC1 PRDX4 PRKACA PRPF3 PSMA7 PSMB1 PSMB5 PSMC2 PSMD4 PTK2B RAB11A RAD21 RAN RECQL4 RPA2 RPL13 RPL13A RPL9 RPS28 SAMHD1 SEH1L SLC24A1 SLC27A1 SMARCB1 SMC4 SPC25 SPECC1L SPHK1 SPIN1 STAG2 STK33 STMN2 STOX1 SULT1A1 SUPT6H SUZ12 TAP2 TENT4A TERT THOC1 TIMELESS TIPIN TLR4 TMEM65 TNFAIP3 TONSL TOP3A TRIM36 TRMT9B TUBA1A TUBB2A UBA7 UBE2E2 UGT1A8 UGT2B28 UHRF1 YWHAB ZMPSTE24 ZW10 ZWILCH
